Paper: PMC4791834
Source: Rummagene, which extracts columns of genes from supplementary tables. Genes are given as human symbols even where the study used another organism, and not in the table's order.

Column: 13059_2016_912_MOESM7_ESM.xlsx-140309paralogs_combined_csv-Associated_transcipt_name_paralog_1; 13059_2016_912_MOESM7_ESM.xlsx-140309paralogs_combined_csv-Gene_ID_paralog_1_human_ortholog
Genes (21): ACTB, AP2A1, AQR, ARFGAP2, BAZ1A, EIF4A3, HDGFL3, HSPA2, MOB2, NCOR2, NSMCE3, PRKAR1A, SEC23B, SEC31A, SEPTIN8, SMARCC2, SMARCD3, VAMP4, VAMP8, YWHAG, YWHAH

Column: 13059_2016_912_MOESM7_ESM.xlsx-140309paralogs_combined_csv-Associated_transcipt_name_paralog_2; 13059_2016_912_MOESM7_ESM.xlsx-140309paralogs_combined_csv-Gene_ID_paralog_2_human_ortholog
Genes (21): ACTBL2, AP2A2, ARFGAP3, BAZ1B, EIF4A2, HDGFL2, HSPA5, MAGED1, MOB3A, NCOR1, PRKAR2B, SEC23A, SEC31B, SEPTIN9, SMARCC1, SMARCD1, VAMP3, VAMP8, YWHAB, YWHAH, ZNFX1

Column: 13059_2016_912_MOESM6_ESM.xlsx-TableS4_v3_csv-Member_ID_Ensembl_Gene_Human
Genes (1195): AAAS, ABI1, ACIN1, ACTA2, ACTB, ACTBL2, ACTL6A, ACTN1, ACTN4, ACTR1A, ACTR1B, ACTR2, ACTR3, ACTR5, ACTR8, AFF4, AGO2, AIMP1, AIMP2, ALYREF, AMOT, ANAPC1, ANAPC2, ANAPC4, ANAPC5, ANAPC7, ANKRD28, AP1B1, AP1G1, AP1M1, AP1S1, AP2A1, AP2A2, AP2B1, AP2M1, AP3B1, AP3B2, AP3D1, AP3M1, AP3S1, AP3S2, API5, AQR, ARCN1, ARFGAP2, ARFGAP3, ARHGAP17, ARID1A, ARID1B, ARID4A, ARID4B, ARMC8, ARPC1A, ARPC1B, ARPC2, ARPC3, ARPC4, ARPC5, ARPC5L, ARPIN, ASF1A, ASF1B, ASH2L, ATF7IP, ATM, ATP5F1A, ATP5F1B, ATP5F1C, ATP5F1D, ATP5F1E, ATP5IF1, ATP5MG, ATP5PB, ATP5PD, ATP5PO, ATP6V0A1, ATP6V0A2, ATP6V0D1, ATP6V1A, ATP6V1B1, ATP6V1B2, ATP6V1C1, ATP6V1D, ATP6V1E1, ATP6V1F, ATP6V1G1, ATP6V1H, ATRX, AUH, BANF1, BARD1, BAZ1A, BAZ1B, BCAR1, BCAS2, BCCIP, BCKDHA, BCOR, BLM, BLOC1S2, BLOC1S3, BLOC1S4, BMI1, BOP1, BRCA1, BRD1, BRK1, BRPF1, BRPF3, BUB3, C1QBP, C9orf78, CACTIN, CALM3, CALR, CAPRIN1, CAPZA1, CAPZA2, CAPZB, CASC3, CBX1, CBX3, CBX5, CCAR1, CCDC12, CCNB1, CCNB2, CCNE1, CCNT1, CCT2, CCT3, CCT4, CCT5, CCT6A, CCT6B, CCT7, CCT8, CD2AP, CD2BP2, CDC16, CDC23, CDC27, CDC34, CDC37, CDC40, CDC5L, CDC73, CDH1, CDK1, CDK11A, CDK2, CDK5, CDK8, CDK9, CHAF1A, CHAF1B, CHD3, CHD4, CHEK2, CHMP2A, CHMP3, CHMP4B, CHMP4C, CHMP6, CHRAC1, CHUK, CKB, CKS1B, CLP1, CLUH, CNN3, CNOT1, CNOT10, CNOT11, CNOT12, CNOT2, CNOT3, CNOT4, CNOT6, CNOT6L, CNOT7, CNOT8, CNOT9, COG1, COG2, COG3, COG4, COG5, COG6, COG7, COG8, COPA, COPB1, COPB2, COPE, COPG1, COPS2, COPS3, COPS4, COPS5, COPS6, COPS7A, COPS7B, COPS8, COPZ1, COX4I1, COX5A, COX5B, COX6B1, COX7C, CPSF2, CPSF3, CPSF4, CPSF6, CPSF7, CRNKL1, CSNK2A1, CSNK2A2, CSTF1, CSTF2, CSTF2T, CSTF3, CTBP1, CTBP2, CTDP1, CTNNB1, CTNNBL1, CTR9, CUL1, CUL2, CUL3, CUL4B, CWC22, CWC27, CXXC1, CYC1, DAD1, DAP3, DARS1, DAZAP1, DCAF5, DCP2, DDOST, DDX1, DDX10, DDX17, DDX20, DDX21, DDX23, DDX39A, DDX3X, DDX41, DDX5, DDX50, DDX6, DEK, DHX15, DHX35, DHX9, DICER1, DIDO1, DKC1, DLD, DMAP1, DNAJA1, DNAJA2, DNAJA4, DNAJC15, DPF2, DPF3, DPY30, DRAP1, DSN1, EAF1, EDC3, EDC4, EED, EEF1A1, EFTUD2, EHMT1, EIF1, EIF1B, EIF2B1, EIF2B2, EIF2B3, EIF2B4, EIF2B5, EIF2S1, EIF2S2, EIF2S3, EIF3A, EIF3B, EIF3C, EIF3G, EIF3I, EIF3J, EIF3L, EIF4A1, EIF4A2, EIF4A3, EIF4E, EIF4G1, EIF4G2, EIF4G3, EIF5, EIF6, ELOA, ELOC, ELP1, ELP2, ELP3, ELP4, ELP5, EMD, EP300, EP400, EPN1, EPRS1, ERBIN, ERCC2, ERCC3, ERGIC3, ERH, ETF1, EWSR1, EXOC2, EXOC3, EXOC4, EXOC5, EXOC6B, EXOC7, EXOC8, EXOSC1, EXOSC10, EXOSC2, EXOSC3, EXOSC5, EXOSC6, EXOSC7, EXOSC8, EXOSC9, EZH2, FAM32A, FAM50A, FANCD2, FAU, FBL, FIP1L1, FKBP5, FUS, G3BP1, GATAD2A, GEMIN2, GEMIN4, GEMIN5, GEMIN6, GID8, GLE1, GNAI3, GNAZ, GNB2, GNB3, GNB4, GNB5, GNL2, GNL3, GNL3L, GPATCH1, GPS1, GRPEL1, GSPT1, GSPT2, GTF2B, GTF2E1, GTF2F1, GTF2H1, GTF2H2, GTF2H3, GTF3C1, GTF3C2, GTF3C3, GTF3C4, GTF3C5, GTPBP4, H1-1, H2AC21, H2AJ, H2AX, H2BC26, H2BC4, H3-5, H4C16, HAT1, HCFC1, HDAC1, HDAC2, HDAC3, HDGF, HDGFL2, HDGFL3, HEATR1, HIRA, HLTF, HMG20A, HNRNPA0, HNRNPA1, HNRNPA2B1, HNRNPA3, HNRNPAB, HNRNPC, HNRNPD, HNRNPDL, HNRNPF, HNRNPH1, HNRNPK, HNRNPL, HNRNPM, HNRNPR, HNRNPU, HNRNPUL1, HPS5, HSP90AA1, HSP90AB1, HSP90B1, HSPA13, HSPA2, HSPA4, HSPA5, HSPA8, HSPA9, HSPB1, HTATSF1, IARS1, IK, IKBKB, ILF2, ILF3, INCENP, ING1, INIP, INO80, INO80B, INPP5K, INTS1, INTS10, INTS11, INTS12, INTS13, INTS15, INTS2, INTS4, INTS5, INTS6, INTS7, INTS8, INTS9, IPO4, IQGAP1, ISY1, JARID2, KANSL3, KARS1, KAT7, KDM1A, KDM2B, KIF4A, KIN, KMT2A, KMT2B, KPNB1, LAMA3, LARP1, LARP1B, LARS1, LEO1, LIG1, LLGL1, LMO7, LSM3, LSM4, LSM5, LSM6, LSM7, LSM8, LUC7L, MAEA, MAGED1, MAGOH, MAGT1, MAP2K1, MAP2K2, MAP2K5, MAP3K7, MAPK1, MAPK3, MAPK4, MAPK7, MARK2, MARS1, MAST4, MAX, MBD2, MBD3, MCM2, MCM3, MCM4, MCM5, MCM6, MCM7, MCMBP, MCRS1, MEAF6, MECP2, MED1, MED10, MED11, MED13, MED14, MED15, MED16, MED17, MED20, MED23, MED24, MED25, MED27, MED28, MED29, MED30, MED31, MED4, MED8, METTL17, MFAP1, MGA, MKLN1, MLH1, MLLT1, MLLT3, MOB1B, MOB2, MOB3A, MORF4L1, MOV10, MRE11, MRGBP, MRPL1, MRPL10, MRPL11, MRPL12, MRPL13, MRPL15, MRPL16, MRPL17, MRPL2, MRPL21, MRPL22, MRPL23, MRPL27, MRPL28, MRPL3, MRPL32, MRPL33, MRPL34, MRPL38, MRPL4, MRPL40, MRPL41, MRPL43, MRPL44, MRPL46, MRPL47, MRPL49, MRPL53, MRPS10, MRPS11, MRPS14, MRPS15, MRPS16, MRPS18C, MRPS2, MRPS23, MRPS25, MRPS35, MRPS5, MRPS6, MRPS7, MRPS9, MSH2, MSH6, MSI1, MSI2, MTA2, MTA3, MTF2, MYBBP1A, MYH9, MYL12A, MYL6, MYO1E, NABP2, NASP, NAT10, NBN, NCAPD2, NCAPG, NCAPH, NCBP1, NCBP2, NCKAP1, NCOA2, NCOA3, NCOA6, NCOR1, NCOR2, NDC1, NDUFA6, NDUFA9, NDUFAF1, NDUFB6, NDUFS3, NDUFS7, NFKB1, NFKB2, NFRKB, NHP2, NOL6, NOP10, NOSIP, NOTCH1, NPM1, NSL1, NSMCE1, NSMCE3, NSMCE4A, NUCLEOLIN, NUDT21, NUMB, NUP107, NUP133, NUP153, NUP155, NUP160, NUP188, NUP205, NUP210, NUP214, NUP35, NUP37, NUP43, NUP50, NUP54, NUP62, NUP85, NUP88, NUP93, NUP98, NXF1, OGT, ORC2, ORC3, ORC4, ORC5, ORC6, PABPC1, PAF1, PALS1, PAM16, PARP1, PARP2, PATJ, PAXIP1, PBRM1, PCF11, PCGF6, PCNA, PDCD4, PDE6D, PDHA1, PDHB, PDHX, PDK3, PDRG1, PDS5A, PDS5B, PES1, PFDN1, PFDN2, PFDN4, PFDN5, PHAX, PHC3, PHF10, PHF5A, PI4KA, PLRG1, PMF1, PMS2, PNN, POLA1, POLD1, POLE, POLE3, POLR1A, POLR1B, POLR1C, POLR1D, POLR1E, POLR1F, POLR1G, POLR2A, POLR2B, POLR2C, POLR2D, POLR2E, POLR2G, POLR2H, POLR2I, POLR2L, POLR3A, POLR3B, POLR3C, POLR3D, POLR3E, POLR3F, PPIG, PPIH, PPIL2, PPIL3, PPME1, PPP1CA, PPP2CA, PPP2CB, PPP2R1A, PPP2R5A, PPP2R5C, PPP2R5D, PPP2R5E, PPP4C, PPP6C, PPP6R1, PPWD1, PQBP1, PRKACA, PRKACB, PRKAR1A, PRKAR2A, PRKAR2B, PRKDC, PRMT5, PRP4K, PRPF19, PRPF3, PRPF31, PRPF38A, PRPF4, PRPF40A, PRPF6, PRPF8, PSIP1, PSMA1, PSMA2, PSMA3, PSMA4, PSMA5, PSMA6, PSMA7, PSMA8, PSMB1, PSMB2, PSMB4, PSMB5, PSMB6, PSMB7, PSMC1, PSMC2, PSMC3, PSMC4, PSMC5, PSMC6, PSMD1, PSMD10, PSMD11, PSMD12, PSMD13, PSMD14, PSMD2, PSMD3, PSMD4, PSMD5, PSMD6, PSMD7, PSMD8, PSMD9, PTBP1, PTK2, PWP2, PXN, PYM1, QARS1, RAB10, RAB8A, RAB8B, RACK1, RAD21, RAD50, RAE1, RALY, RAN, RANBP10, RANBP2, RANBP9, RARS1, RB1, RBBP4, RBBP5, RBBP7, RBFOX1, RBM10, RBM25, RBM39, RBM5, RBPJ, RCOR1, RCOR2, RCOR3, RELA, RFC1, RFC2, RFC3, RFC4, RFC5, RMND5A, RNF2, RNPS1, RO60, ROCK1, RPA1, RPA2, RPA3, RPL10, RPL10A, RPL11, RPL12, RPL13, RPL13A, RPL14, RPL15, RPL17-C18orf32, RPL18, RPL18A, RPL19, RPL21, RPL22, RPL22L1, RPL23, RPL23A, RPL24, RPL26, RPL26L1, RPL27, RPL27A, RPL29, RPL3, RPL30, RPL31, RPL32, RPL34, RPL35, RPL35A, RPL36, RPL36A, RPL36AL, RPL37, RPL37A, RPL38, RPL4, RPL5, RPL6, RPL7, RPL7L1, RPL8, RPL9, RPLP0, RPLP1, RPLP2, RPN1, RPN2, RPRD1A, RPRD1B, RPRD2, RPS10, RPS11, RPS12, RPS13, RPS14, RPS15, RPS15A, RPS16, RPS19, RPS2, RPS20, RPS21, RPS23, RPS24, RPS25, RPS27, RPS27A, RPS27L, RPS28, RPS29, RPS3, RPS3A, RPS4X, RPS5, RPS6, RPS7, RPS8, RPS9, RPSA, RRP7A, RSL1D1, RSL24D1, RUVBL1, RUVBL2, SAFB, SAFB2, SAP130, SAP18, SAP30, SAR1A, SAR1B, SDE2, SEC13, SEC16A, SEC23A, SEC23B, SEC24A, SEC24B, SEC24C, SEC31A, SEC31B, SEH1L, SEPTIN11, SEPTIN2, SEPTIN7, SEPTIN8, SEPTIN9, SETD1A, SETD1B, SETDB1, SF1, SF3A1, SF3A2, SF3A3, SF3B1, SF3B2, SF3B3, SF3B4, SF3B5, SF3B6, SFPQ, SH3KBP1, SIKE1, SIN3A, SIN3B, SINHCAF, SKIC8, SKP1, SKP2, SLTM, SMARCA2, SMARCA4, SMARCA5, SMARCB1, SMARCC1, SMARCC2, SMARCD1, SMARCD2, SMARCD3, SMARCE1, SMC1A, SMC2, SMC3, SMC4, SMC5, SMC6, SMG1, SMN2, SMU1, SNAP23, SNAPIN, SNRNP200, SNRNP40, SNRNP70, SNRPA1, SNRPB, SNRPB2, SNRPD1, SNRPD2, SNRPD3, SNRPE, SNRPF, SNRPG, SNU13, SNX1, SNX2, SNX6, SP1, SPEF2, SPTAN1, SRC, SRCAP, SRP14, SRP19, SRP54, SRP68, SRP72, SRRM1, SRRM2, SSB, SSRP1, ST13, STAG1, STAG2, STEEP1, STK38, STRAP, STT3A, STT3B, STX4, SUDS3, SUGP1, SUGT1, SUPT16H, SUPT5H, SUPT6H, SUZ12, SVIL, SYF2, TAB1, TADA3, TAF12, TAF1L, TAF2, TAF4, TAF5L, TAF6, TAF6L, TAF8, TAF9B, TANK, TARDBP, TBK1, TBL1XR1, TBL1Y, TBL3, TBP, TCEA1, TCERG1, TCP1, TERF2, TERF2IP, TFAM, TFDP1, THOC2, THOC3, THOC5, THOC6, THOC7, THRAP3, TIMM17B, TIMM21, TIMM23B, TIMM44, TIMM50, TJP1, TLE1, TLE3, TLN1, TMED1, TMED10, TMED2, TMED3, TMED4, TMED5, TMED7, TMED9, TOMM20, TOMM22, TOMM40, TOMM7, TOMM70, TOP1, TOP2A, TP53BP1, TPR, TRA2B, TRAF2, TRAPPC1, TRAPPC4, TRAPPC5, TRAPPC6B, TRAPPC8, TRIM28, TRIM33, TRIR, TUBA1C, TUBA4A, TUBA8, TUBB2A, TUBB2B, TUBB4B, TUBB6, TXNL4A, U2AF1, U2AF2, UBA52, UBE2R2, UBE3A, UBL5, UBN1, UBQLN1, UBQLN2, UPF1, UPF2, UPF3B, UQCR10, UQCRB, UQCRC1, UQCRC2, UQCRFS1, UQCRH, UQCRQ, USP28, USP7, UTP15, UTP18, UTP4, UTP6, VAMP3, VAMP4, VAMP8, VBP1, VCL, VPS11, VPS16, VPS18, VPS26A, VPS26B, VPS29, VPS33A, VPS33B, VPS35, VPS39, VPS41, WAPL, WASF2, WBP11, WDR12, WDR24, WDR26, WDR3, WDR36, WDR5, WDR59, WDR75, WDR77, WDR82, WIPF1, XAB2, XPO1, XRCC5, XRCC6, XRN1, XRN2, YEATS4, YPEL5, YWHAB, YWHAE, YWHAG, YWHAH, YWHAQ, YWHAZ, YY1, ZEB1, ZEB2, ZMAT2, ZMYM2, ZMYM3, ZNF217, ZNF830, ZNFX1, ZRANB2, ZWINT

Column: 13059_2016_912_MOESM6_ESM.xlsx-TableS4_v3_csv-Member_associated_transcript_name
Genes (1227): AAAS, ABI1, ACIN1, ACTA2, ACTB, ACTBL2, ACTL6A, ACTN1, ACTN4, ACTR1A, ACTR1B, ACTR2, ACTR3, ACTR5, ACTR8, AFF4, AGO2, AIMP1, AIMP2, ALYREF, AMOT, ANAPC1, ANAPC2, ANAPC4, ANAPC5, ANAPC7, ANKRD28, AP1B1, AP1G1, AP1M1, AP1S1, AP2A1, AP2A2, AP2B1, AP2M1, AP3B1, AP3B2, AP3D1, AP3M1, AP3S1, AP3S2, API5, AQR, ARCN1, ARFGAP2, ARFGAP3, ARHGAP17, ARID1A, ARID1B, ARID4A, ARID4B, ARMC8, ARPC1A, ARPC1B, ARPC2, ARPC3, ARPC4, ARPC5, ARPC5L, ASF1A, ASF1B, ASH2L, ATF7IP, ATM, ATP5F1A, ATP5F1B, ATP5F1C, ATP5F1D, ATP5F1E, ATP5IF1, ATP5MG, ATP5PB, ATP5PD, ATP5PO, ATP6V0A1, ATP6V0A2, ATP6V0D1, ATP6V1A, ATP6V1B1, ATP6V1B2, ATP6V1C1, ATP6V1D, ATP6V1E1, ATP6V1F, ATP6V1G1, ATP6V1H, ATRX, AUH, BANF1, BARD1, BAZ1A, BAZ1B, BCAR1, BCAS2, BCCIP, BCKDHA, BCOR, BLM, BLOC1S2, BLOC1S3, BLOC1S4, BMI1, BOP1, BRCA1, BRD1, BRK1, BRPF1, BRPF3, BUB3, C1QBP, C9orf78, CACTIN, CALM3, CALR, CAPRIN1, CAPZA1, CAPZA2, CAPZB, CASC3, CBX1, CBX3, CBX5, CCAR1, CCDC12, CCNB1, CCNB2, CCNE1, CCNT1, CCT2, CCT3, CCT4, CCT5, CCT6A, CCT6B, CCT7, CCT8, CD2AP, CD2BP2, CDC16, CDC23, CDC27, CDC34, CDC37, CDC40, CDC5L, CDC73, CDH1, CDK1, CDK11A, CDK2, CDK5, CDK7, CDK8, CDK9, CHAF1A, CHAF1B, CHD3, CHD4, CHEK2, CHMP2A, CHMP3, CHMP4B, CHMP4C, CHMP6, CHRAC1, CHUK, CKB, CKS1B, CLP1, CLUH, CNN3, CNOT1, CNOT10, CNOT11, CNOT12, CNOT2, CNOT3, CNOT4, CNOT6, CNOT6L, CNOT7, CNOT8, CNOT9, COG1, COG2, COG3, COG4, COG5, COG6, COG7, COG8, COPA, COPB1, COPB2, COPE, COPG1, COPG2, COPS2, COPS3, COPS4, COPS5, COPS6, COPS7A, COPS7B, COPS8, COPZ1, COX4I1, COX5A, COX5B, COX6B1, COX7C, CPSF1, CPSF2, CPSF3, CPSF4, CPSF6, CPSF7, CRNKL1, CSNK2A1, CSNK2A2, CSNK2B, CSTF1, CSTF2, CSTF2T, CSTF3, CTBP1, CTBP2, CTDP1, CTNNB1, CTNNBL1, CTR9, CUL1, CUL2, CUL3, CUL4B, CWC22, CWC27, CXXC1, CYC1, CYFIP1, DAD1, DAP3, DARS1, DAXX, DAZAP1, DCAF5, DCP1A, DCP2, DDOST, DDX1, DDX10, DDX17, DDX20, DDX21, DDX23, DDX39A, DDX3X, DDX41, DDX5, DDX50, DDX6, DEK, DHX15, DHX35, DHX9, DICER1, DIDO1, DKC1, DLAT, DLD, DMAP1, DNAJA1, DNAJA2, DNAJA4, DNAJC15, DPF2, DPF3, DPY30, DRAP1, DSN1, EAF1, EDC3, EDC4, EED, EEF1A1, EFTUD2, EHMT1, EIF1, EIF1B, EIF2B1, EIF2B2, EIF2B3, EIF2B4, EIF2B5, EIF2S1, EIF2S2, EIF2S3, EIF3A, EIF3B, EIF3C, EIF3G, EIF3I, EIF3J, EIF3L, EIF4A1, EIF4A2, EIF4A3, EIF4E, EIF4G1, EIF4G2, EIF4G3, EIF5, EIF6, ELOA, ELOC, ELP1, ELP2, ELP3, ELP4, ELP5, EMD, EP300, EP400, EPN1, EPRS1, ERBIN, ERCC2, ERCC3, ERGIC3, ERH, ETF1, EWSR1, EXOC2, EXOC3, EXOC4, EXOC5, EXOC6B, EXOC7, EXOC8, EXOSC1, EXOSC10, EXOSC2, EXOSC3, EXOSC4, EXOSC5, EXOSC6, EXOSC7, EXOSC8, EXOSC9, EZH2, FAM32A, FAM50A, FANCD2, FAU, FBL, FIP1L1, FKBP5, FRG1, FUS, G3BP1, GATAD2A, GEMIN2, GEMIN4, GEMIN5, GEMIN6, GID8, GLE1, GNAI3, GNAZ, GNB2, GNB3, GNB4, GNB5, GNL2, GNL3, GNL3L, GPATCH1, GPS1, GRPEL1, GSPT1, GSPT2, GTF2B, GTF2E1, GTF2F1, GTF2H1, GTF2H2, GTF2H3, GTF2I, GTF3C1, GTF3C2, GTF3C3, GTF3C4, GTF3C5, GTPBP4, H1-1, H2AC21, H2AJ, H2AX, H2BC26, H3-5, H4C16, H4C7, HAT1, HCFC1, HDAC1, HDAC2, HDAC3, HDGF, HDGFL2, HDGFL3, HEATR1, HIRA, HLTF, HMG20A, HNRNPA0, HNRNPA1, HNRNPA2B1, HNRNPA3, HNRNPAB, HNRNPC, HNRNPD, HNRNPDL, HNRNPF, HNRNPH1, HNRNPK, HNRNPL, HNRNPM, HNRNPR, HNRNPU, HNRNPUL1, HPS5, HSP90AA1, HSP90AB1, HSP90B1, HSPA13, HSPA1A, HSPA2, HSPA4, HSPA5, HSPA8, HSPA9, HSPB1, HTATSF1, IARS1, IK, IKBKB, IKBKG, ILF2, ILF3, INCENP, ING1, INIP, INO80, INO80B, INPP5K, INTS1, INTS10, INTS11, INTS12, INTS13, INTS15, INTS2, INTS3, INTS4, INTS5, INTS6, INTS7, INTS8, INTS9, IPO4, IQGAP1, ISY1, JARID2, KANSL3, KARS1, KAT7, KDM1A, KDM2B, KIF4A, KIN, KMT2A, KMT2B, KPNA2, KPNB1, LAMA3, LARP1, LARP1B, LARS1, LEO1, LIG1, LLGL1, LMO7, LSM2, LSM3, LSM4, LSM5, LSM6, LSM7, LUC7L, MAEA, MAGED1, MAGOH, MAGT1, MAP2K1, MAP2K2, MAP2K5, MAP3K7, MAPK1, MAPK3, MAPK4, MAPK7, MARK2, MAST4, MAX, MBD2, MBD3, MCM2, MCM3, MCM4, MCM5, MCM6, MCM7, MCMBP, MCRS1, MDC1, MEAF6, MECP2, MED1, MED10, MED11, MED13, MED14, MED15, MED16, MED17, MED20, MED23, MED24, MED25, MED27, MED28, MED29, MED30, MED31, MED4, MED8, METTL17, MFAP1, MGA, MKLN1, MLH1, MLLT1, MLLT3, MOB1B, MOB2, MOB3A, MORF4L1, MOV10, MRE11, MRGBP, MRPL1, MRPL10, MRPL11, MRPL12, MRPL13, MRPL15, MRPL16, MRPL17, MRPL2, MRPL21, MRPL22, MRPL23, MRPL27, MRPL28, MRPL3, MRPL32, MRPL33, MRPL34, MRPL38, MRPL4, MRPL40, MRPL41, MRPL43, MRPL44, MRPL45, MRPL46, MRPL47, MRPL49, MRPL53, MRPS10, MRPS11, MRPS14, MRPS15, MRPS16, MRPS17, MRPS18C, MRPS2, MRPS21, MRPS23, MRPS25, MRPS35, MRPS5, MRPS6, MRPS7, MRPS9, MSH2, MSH6, MSI1, MSI2, MT-ATP6, MT-CO2, MT-CYB, MTA2, MTA3, MTF2, MYBBP1A, MYH9, MYL12A, MYL6, MYO1E, NAA38, NABP2, NASP, NAT10, NBN, NCAPD2, NCAPG, NCAPH, NCBP1, NCBP2, NCKAP1, NCOA2, NCOA3, NCOA6, NCOR1, NCOR2, NDC1, NDUFA6, NDUFA9, NDUFAF1, NDUFB6, NDUFS3, NDUFS7, NFKB1, NFKB2, NFRKB, NHP2, NOL6, NOP10, NOSIP, NOTCH1, NPM1, NSL1, NSMCE1, NSMCE3, NSMCE4A, NUCLEOLIN, NUDT21, NUMB, NUP107, NUP133, NUP153, NUP155, NUP160, NUP188, NUP205, NUP210, NUP214, NUP35, NUP37, NUP43, NUP50, NUP54, NUP62, NUP85, NUP88, NUP93, NUP98, NXF1, OGT, ORC2, ORC3, ORC4, ORC5, ORC6, PABPC1, PAF1, PALS1, PAM16, PARP1, PARP2, PATJ, PAXIP1, PBRM1, PCF11, PCGF2, PCGF6, PCNA, PDCD4, PDE6D, PDHA1, PDHB, PDHX, PDK3, PDRG1, PDS5A, PDS5B, PES1, PFDN1, PFDN2, PFDN4, PFDN5, PFDN6, PHAX, PHC3, PHF10, PHF5A, PI4KA, PLRG1, PMF1, PMS2, PNN, POLA1, POLD1, POLE, POLE3, POLR1A, POLR1B, POLR1C, POLR1D, POLR1E, POLR1F, POLR1G, POLR2A, POLR2B, POLR2C, POLR2D, POLR2E, POLR2G, POLR2H, POLR2I, POLR2L, POLR3A, POLR3B, POLR3C, POLR3D, POLR3E, POLR3F, POM121C, PPIG, PPIH, PPIL2, PPIL3, PPME1, PPP1CA, PPP1R10, PPP2CA, PPP2CB, PPP2R1A, PPP2R1B, PPP2R5A, PPP2R5C, PPP2R5D, PPP2R5E, PPP4C, PPP6C, PPP6R1, PPWD1, PQBP1, PRKACA, PRKACB, PRKAR1A, PRKAR2A, PRKAR2B, PRKDC, PRMT5, PRP4K, PRPF19, PRPF3, PRPF31, PRPF38A, PRPF4, PRPF40A, PRPF6, PRPF8, PSIP1, PSMA1, PSMA2, PSMA3, PSMA4, PSMA5, PSMA6, PSMA7, PSMA8, PSMB1, PSMB2, PSMB3, PSMB4, PSMB5, PSMB6, PSMB7, PSMC1, PSMC2, PSMC3, PSMC4, PSMC5, PSMC6, PSMD1, PSMD10, PSMD11, PSMD12, PSMD13, PSMD14, PSMD2, PSMD3, PSMD4, PSMD5, PSMD6, PSMD7, PSMD8, PSMD9, PTBP1, PTK2, PWP2, PXN, PYM1, RAB10, RAB8A, RAB8B, RACK1, RAD21, RAD50, RAE1, RALY, RAN, RANBP10, RANBP2, RANBP9, RARS1, RB1, RBBP4, RBBP5, RBBP7, RBFOX1, RBM10, RBM25, RBM39, RBM5, RBM8A, RBPJ, RCOR1, RCOR2, RCOR3, RELA, RFC1, RFC2, RFC3, RFC4, RFC5, RMND5A, RNF2, RNPS1, RO60, ROCK1, RPA1, RPA2, RPA3, RPL10, RPL10A, RPL11, RPL12, RPL13, RPL13A, RPL14, RPL15, RPL17-C18orf32, RPL18, RPL18A, RPL19, RPL21, RPL22, RPL22L1, RPL23, RPL23A, RPL24, RPL26, RPL26L1, RPL27, RPL27A, RPL29, RPL3, RPL30, RPL31, RPL32, RPL34, RPL35, RPL35A, RPL36, RPL36A, RPL36AL, RPL37, RPL37A, RPL38, RPL4, RPL5, RPL6, RPL7, RPL7A, RPL7L1, RPL8, RPL9, RPLP0, RPLP1, RPLP2, RPN1, RPN2, RPRD1A, RPRD1B, RPRD2, RPS10, RPS11, RPS12, RPS13, RPS14, RPS15, RPS15A, RPS16, RPS17, RPS18, RPS19, RPS2, RPS20, RPS21, RPS23, RPS24, RPS25, RPS27, RPS27A, RPS27L, RPS28, RPS29, RPS3, RPS3A, RPS4X, RPS5, RPS6, RPS7, RPS8, RPS9, RPSA, RRP7A, RSL1D1, RSL24D1, RUVBL1, RUVBL2, SAFB, SAFB2, SAP130, SAP18, SAP30, SAR1A, SAR1B, SDE2, SEC13, SEC16A, SEC23A, SEC23B, SEC24A, SEC24B, SEC24C, SEC31A, SEC31B, SEH1L, SEPTIN11, SEPTIN7, SEPTIN8, SEPTIN9, SETD1A, SETD1B, SETDB1, SF1, SF3A1, SF3A2, SF3A3, SF3B1, SF3B2, SF3B3, SF3B4, SF3B5, SF3B6, SFPQ, SH3KBP1, SIKE1, SIN3A, SIN3B, SINHCAF, SKIC8, SKP1, SKP2, SLTM, SMARCA2, SMARCA4, SMARCA5, SMARCB1, SMARCC1, SMARCC2, SMARCD1, SMARCD2, SMARCD3, SMARCE1, SMC1A, SMC2, SMC3, SMC4, SMC5, SMC6, SMG1, SMN2, SMU1, SNAP23, SNAPIN, SNRNP200, SNRNP40, SNRNP70, SNRPA1, SNRPB, SNRPB2, SNRPD1, SNRPD2, SNRPD3, SNRPE, SNRPF, SNRPG, SNU13, SNX1, SNX2, SNX6, SP1, SPEF2, SPTAN1, SRC, SRCAP, SRP14, SRP19, SRP54, SRP68, SRP72, SRRM1, SRRM2, SSB, SSRP1, ST13, STAG1, STAG2, STEEP1, STK38, STRAP, STT3A, STT3B, STX4, SUDS3, SUGP1, SUGT1, SUPT16H, SUPT5H, SUPT6H, SUZ12, SVIL, SYF2, TAB1, TADA3, TAF12, TAF15, TAF1L, TAF2, TAF4, TAF5L, TAF6, TAF6L, TAF8, TAF9B, TANK, TARDBP, TBK1, TBL1XR1, TBL1Y, TBL3, TBP, TCEA1, TCERG1, TCP1, TERF2, TERF2IP, TFAM, TFDP1, THOC2, THOC3, THOC5, THOC6, THOC7, THRAP3, TIMM17B, TIMM21, TIMM23, TIMM23B, TIMM44, TIMM50, TJP1, TLE1, TLE3, TLN1, TMED1, TMED10, TMED2, TMED3, TMED4, TMED5, TMED7, TMED9, TOMM20, TOMM22, TOMM40, TOMM7, TOMM70, TOP1, TOP2A, TP53BP1, TPR, TRA2B, TRAF2, TRAPPC1, TRAPPC4, TRAPPC5, TRAPPC6B, TRAPPC8, TRIM28, TRIM33, TRIR, TUBA1C, TUBA4A, TUBA8, TUBB2A, TUBB2B, TUBB3, TUBB4B, TUBB6, TXNL4A, U2AF1, U2AF2, UBA52, UBE2R2, UBE3A, UBL5, UBN1, UBQLN1, UBQLN2, UPF1, UPF2, UPF3B, UQCR10, UQCRB, UQCRC1, UQCRC2, UQCRFS1, UQCRH, UQCRQ, USP28, USP7, UTP15, UTP18, UTP4, UTP6, VAMP3, VAMP4, VAMP8, VBP1, VCL, VPS11, VPS16, VPS18, VPS26A, VPS26B, VPS29, VPS33A, VPS33B, VPS35, VPS39, VPS41, WAPL, WASF2, WBP11, WDR12, WDR24, WDR26, WDR3, WDR36, WDR5, WDR59, WDR75, WDR77, WDR82, WIPF1, XAB2, XPO1, XRCC5, XRCC6, XRN1, XRN2, YEATS4, YPEL5, YWHAB, YWHAE, YWHAG, YWHAH, YWHAQ, YWHAZ, YY1, ZEB1, ZEB2, ZMAT2, ZMYM2, ZMYM3, ZNF217, ZNF830, ZNFX1, ZRANB2, ZWINT

Column: 13059_2016_912_MOESM6_ESM.xlsx-Sheet1-ENSG00000008018
Genes (1194): AAAS, ABI1, ACIN1, ACTA2, ACTB, ACTBL2, ACTL6A, ACTN1, ACTN4, ACTR1A, ACTR1B, ACTR2, ACTR3, ACTR5, ACTR8, AFF4, AGO2, AIMP1, AIMP2, ALYREF, AMOT, ANAPC1, ANAPC2, ANAPC4, ANAPC5, ANAPC7, ANKRD28, AP1B1, AP1G1, AP1M1, AP1S1, AP2A1, AP2A2, AP2B1, AP2M1, AP3B1, AP3B2, AP3D1, AP3M1, AP3S1, AP3S2, API5, AQR, ARCN1, ARFGAP2, ARFGAP3, ARHGAP17, ARID1A, ARID1B, ARID4A, ARID4B, ARMC8, ARPC1A, ARPC1B, ARPC2, ARPC3, ARPC4, ARPC5, ARPC5L, ARPIN, ASF1A, ASF1B, ASH2L, ATF7IP, ATM, ATP5F1A, ATP5F1B, ATP5F1C, ATP5F1D, ATP5F1E, ATP5IF1, ATP5MG, ATP5PB, ATP5PD, ATP5PO, ATP6V0A1, ATP6V0A2, ATP6V0D1, ATP6V1A, ATP6V1B1, ATP6V1B2, ATP6V1C1, ATP6V1D, ATP6V1E1, ATP6V1F, ATP6V1G1, ATP6V1H, ATRX, AUH, BANF1, BARD1, BAZ1A, BAZ1B, BCAR1, BCAS2, BCCIP, BCKDHA, BCOR, BLM, BLOC1S2, BLOC1S3, BLOC1S4, BMI1, BOP1, BRCA1, BRD1, BRK1, BRPF1, BRPF3, BUB3, C1QBP, C9orf78, CACTIN, CALM3, CALR, CAPRIN1, CAPZA1, CAPZA2, CAPZB, CASC3, CBX1, CBX3, CBX5, CCAR1, CCDC12, CCNB1, CCNB2, CCNE1, CCNT1, CCT2, CCT3, CCT4, CCT5, CCT6A, CCT6B, CCT7, CCT8, CD2AP, CD2BP2, CDC16, CDC23, CDC27, CDC34, CDC37, CDC40, CDC5L, CDC73, CDH1, CDK1, CDK11A, CDK2, CDK5, CDK8, CDK9, CHAF1A, CHAF1B, CHD3, CHD4, CHEK2, CHMP2A, CHMP3, CHMP4B, CHMP4C, CHMP6, CHRAC1, CHUK, CKB, CKS1B, CLP1, CLUH, CNN3, CNOT1, CNOT10, CNOT11, CNOT12, CNOT2, CNOT3, CNOT4, CNOT6, CNOT6L, CNOT7, CNOT8, CNOT9, COG1, COG2, COG3, COG4, COG5, COG6, COG7, COG8, COPA, COPB1, COPB2, COPE, COPG1, COPS2, COPS3, COPS4, COPS5, COPS6, COPS7A, COPS7B, COPS8, COPZ1, COX4I1, COX5A, COX5B, COX6B1, COX7C, CPSF2, CPSF3, CPSF4, CPSF6, CPSF7, CRNKL1, CSNK2A1, CSNK2A2, CSTF1, CSTF2, CSTF2T, CSTF3, CTBP1, CTBP2, CTDP1, CTNNB1, CTNNBL1, CTR9, CUL1, CUL2, CUL3, CUL4B, CWC22, CWC27, CXXC1, CYC1, DAD1, DAP3, DARS1, DAZAP1, DCAF5, DCP2, DDOST, DDX1, DDX10, DDX17, DDX20, DDX21, DDX23, DDX39A, DDX3X, DDX41, DDX5, DDX50, DDX6, DEK, DHX15, DHX35, DHX9, DICER1, DIDO1, DKC1, DLD, DMAP1, DNAJA1, DNAJA2, DNAJA4, DNAJC15, DPF2, DPF3, DPY30, DRAP1, DSN1, EAF1, EDC3, EDC4, EED, EEF1A1, EFTUD2, EHMT1, EIF1, EIF1B, EIF2B1, EIF2B2, EIF2B3, EIF2B4, EIF2B5, EIF2S1, EIF2S2, EIF2S3, EIF3A, EIF3B, EIF3C, EIF3G, EIF3I, EIF3J, EIF3L, EIF4A1, EIF4A2, EIF4A3, EIF4E, EIF4G1, EIF4G2, EIF4G3, EIF5, EIF6, ELOA, ELOC, ELP1, ELP2, ELP3, ELP4, ELP5, EMD, EP300, EP400, EPN1, EPRS1, ERBIN, ERCC2, ERCC3, ERGIC3, ERH, ETF1, EWSR1, EXOC2, EXOC3, EXOC4, EXOC5, EXOC6B, EXOC7, EXOC8, EXOSC1, EXOSC10, EXOSC2, EXOSC3, EXOSC5, EXOSC6, EXOSC7, EXOSC8, EXOSC9, EZH2, FAM32A, FAM50A, FANCD2, FAU, FBL, FIP1L1, FKBP5, FUS, G3BP1, GATAD2A, GEMIN2, GEMIN4, GEMIN5, GEMIN6, GID8, GLE1, GNAI3, GNAZ, GNB2, GNB3, GNB4, GNB5, GNL2, GNL3, GNL3L, GPATCH1, GPS1, GRPEL1, GSPT1, GSPT2, GTF2B, GTF2E1, GTF2F1, GTF2H1, GTF2H2, GTF2H3, GTF3C1, GTF3C2, GTF3C3, GTF3C4, GTF3C5, GTPBP4, H1-1, H2AC21, H2AJ, H2AX, H2BC26, H2BC4, H3-5, H4C16, HAT1, HCFC1, HDAC1, HDAC2, HDAC3, HDGF, HDGFL2, HDGFL3, HEATR1, HIRA, HLTF, HMG20A, HNRNPA0, HNRNPA1, HNRNPA2B1, HNRNPA3, HNRNPAB, HNRNPC, HNRNPD, HNRNPDL, HNRNPF, HNRNPH1, HNRNPK, HNRNPL, HNRNPM, HNRNPR, HNRNPU, HNRNPUL1, HPS5, HSP90AA1, HSP90AB1, HSP90B1, HSPA13, HSPA2, HSPA4, HSPA5, HSPA8, HSPA9, HSPB1, HTATSF1, IARS1, IK, IKBKB, ILF2, ILF3, INCENP, ING1, INIP, INO80, INO80B, INPP5K, INTS1, INTS10, INTS11, INTS12, INTS13, INTS15, INTS2, INTS4, INTS5, INTS6, INTS7, INTS8, INTS9, IPO4, IQGAP1, ISY1, JARID2, KANSL3, KARS1, KAT7, KDM1A, KDM2B, KIF4A, KIN, KMT2A, KMT2B, KPNB1, LAMA3, LARP1, LARP1B, LARS1, LEO1, LIG1, LLGL1, LMO7, LSM3, LSM4, LSM5, LSM6, LSM7, LSM8, LUC7L, MAEA, MAGED1, MAGOH, MAGT1, MAP2K1, MAP2K2, MAP2K5, MAP3K7, MAPK1, MAPK3, MAPK4, MAPK7, MARK2, MARS1, MAST4, MAX, MBD2, MBD3, MCM2, MCM3, MCM4, MCM5, MCM6, MCM7, MCMBP, MCRS1, MEAF6, MECP2, MED1, MED10, MED11, MED13, MED14, MED15, MED16, MED17, MED20, MED23, MED24, MED25, MED27, MED28, MED29, MED30, MED31, MED4, MED8, METTL17, MFAP1, MGA, MKLN1, MLH1, MLLT1, MLLT3, MOB1B, MOB2, MOB3A, MORF4L1, MOV10, MRE11, MRGBP, MRPL1, MRPL10, MRPL11, MRPL12, MRPL13, MRPL15, MRPL16, MRPL17, MRPL2, MRPL21, MRPL22, MRPL23, MRPL27, MRPL28, MRPL3, MRPL32, MRPL33, MRPL34, MRPL38, MRPL4, MRPL40, MRPL41, MRPL43, MRPL44, MRPL46, MRPL47, MRPL49, MRPL53, MRPS10, MRPS11, MRPS14, MRPS15, MRPS16, MRPS18C, MRPS2, MRPS23, MRPS25, MRPS35, MRPS5, MRPS6, MRPS7, MRPS9, MSH2, MSH6, MSI1, MSI2, MTA2, MTA3, MTF2, MYBBP1A, MYH9, MYL12A, MYL6, MYO1E, NABP2, NASP, NAT10, NBN, NCAPD2, NCAPG, NCAPH, NCBP1, NCBP2, NCKAP1, NCOA2, NCOA3, NCOA6, NCOR1, NCOR2, NDC1, NDUFA6, NDUFA9, NDUFAF1, NDUFB6, NDUFS3, NDUFS7, NFKB1, NFKB2, NFRKB, NHP2, NOL6, NOP10, NOSIP, NOTCH1, NPM1, NSL1, NSMCE1, NSMCE3, NSMCE4A, NUCLEOLIN, NUDT21, NUMB, NUP107, NUP133, NUP153, NUP155, NUP160, NUP188, NUP205, NUP210, NUP214, NUP35, NUP37, NUP43, NUP50, NUP54, NUP62, NUP85, NUP88, NUP93, NUP98, NXF1, OGT, ORC2, ORC3, ORC4, ORC5, ORC6, PABPC1, PAF1, PALS1, PAM16, PARP1, PARP2, PATJ, PAXIP1, PBRM1, PCF11, PCGF6, PCNA, PDCD4, PDE6D, PDHA1, PDHB, PDHX, PDK3, PDRG1, PDS5A, PDS5B, PES1, PFDN1, PFDN2, PFDN4, PFDN5, PHAX, PHC3, PHF10, PHF5A, PI4KA, PLRG1, PMF1, PMS2, PNN, POLA1, POLD1, POLE, POLE3, POLR1A, POLR1B, POLR1C, POLR1D, POLR1E, POLR1F, POLR1G, POLR2A, POLR2B, POLR2C, POLR2D, POLR2E, POLR2G, POLR2H, POLR2I, POLR2L, POLR3A, POLR3B, POLR3C, POLR3D, POLR3E, POLR3F, PPIG, PPIH, PPIL2, PPIL3, PPME1, PPP1CA, PPP2CA, PPP2CB, PPP2R1A, PPP2R5A, PPP2R5C, PPP2R5D, PPP2R5E, PPP4C, PPP6C, PPP6R1, PPWD1, PQBP1, PRKACA, PRKACB, PRKAR1A, PRKAR2A, PRKAR2B, PRKDC, PRMT5, PRP4K, PRPF19, PRPF3, PRPF31, PRPF38A, PRPF4, PRPF40A, PRPF6, PRPF8, PSIP1, PSMA1, PSMA2, PSMA3, PSMA4, PSMA5, PSMA6, PSMA7, PSMA8, PSMB2, PSMB4, PSMB5, PSMB6, PSMB7, PSMC1, PSMC2, PSMC3, PSMC4, PSMC5, PSMC6, PSMD1, PSMD10, PSMD11, PSMD12, PSMD13, PSMD14, PSMD2, PSMD3, PSMD4, PSMD5, PSMD6, PSMD7, PSMD8, PSMD9, PTBP1, PTK2, PWP2, PXN, PYM1, QARS1, RAB10, RAB8A, RAB8B, RACK1, RAD21, RAD50, RAE1, RALY, RAN, RANBP10, RANBP2, RANBP9, RARS1, RB1, RBBP4, RBBP5, RBBP7, RBFOX1, RBM10, RBM25, RBM39, RBM5, RBPJ, RCOR1, RCOR2, RCOR3, RELA, RFC1, RFC2, RFC3, RFC4, RFC5, RMND5A, RNF2, RNPS1, RO60, ROCK1, RPA1, RPA2, RPA3, RPL10, RPL10A, RPL11, RPL12, RPL13, RPL13A, RPL14, RPL15, RPL17-C18orf32, RPL18, RPL18A, RPL19, RPL21, RPL22, RPL22L1, RPL23, RPL23A, RPL24, RPL26, RPL26L1, RPL27, RPL27A, RPL29, RPL3, RPL30, RPL31, RPL32, RPL34, RPL35, RPL35A, RPL36, RPL36A, RPL36AL, RPL37, RPL37A, RPL38, RPL4, RPL5, RPL6, RPL7, RPL7L1, RPL8, RPL9, RPLP0, RPLP1, RPLP2, RPN1, RPN2, RPRD1A, RPRD1B, RPRD2, RPS10, RPS11, RPS12, RPS13, RPS14, RPS15, RPS15A, RPS16, RPS19, RPS2, RPS20, RPS21, RPS23, RPS24, RPS25, RPS27, RPS27A, RPS27L, RPS28, RPS29, RPS3, RPS3A, RPS4X, RPS5, RPS6, RPS7, RPS8, RPS9, RPSA, RRP7A, RSL1D1, RSL24D1, RUVBL1, RUVBL2, SAFB, SAFB2, SAP130, SAP18, SAP30, SAR1A, SAR1B, SDE2, SEC13, SEC16A, SEC23A, SEC23B, SEC24A, SEC24B, SEC24C, SEC31A, SEC31B, SEH1L, SEPTIN11, SEPTIN2, SEPTIN7, SEPTIN8, SEPTIN9, SETD1A, SETD1B, SETDB1, SF1, SF3A1, SF3A2, SF3A3, SF3B1, SF3B2, SF3B3, SF3B4, SF3B5, SF3B6, SFPQ, SH3KBP1, SIKE1, SIN3A, SIN3B, SINHCAF, SKIC8, SKP1, SKP2, SLTM, SMARCA2, SMARCA4, SMARCA5, SMARCB1, SMARCC1, SMARCC2, SMARCD1, SMARCD2, SMARCD3, SMARCE1, SMC1A, SMC2, SMC3, SMC4, SMC5, SMC6, SMG1, SMN2, SMU1, SNAP23, SNAPIN, SNRNP200, SNRNP40, SNRNP70, SNRPA1, SNRPB, SNRPB2, SNRPD1, SNRPD2, SNRPD3, SNRPE, SNRPF, SNRPG, SNU13, SNX1, SNX2, SNX6, SP1, SPEF2, SPTAN1, SRC, SRCAP, SRP14, SRP19, SRP54, SRP68, SRP72, SRRM1, SRRM2, SSB, SSRP1, ST13, STAG1, STAG2, STEEP1, STK38, STRAP, STT3A, STT3B, STX4, SUDS3, SUGP1, SUGT1, SUPT16H, SUPT5H, SUPT6H, SUZ12, SVIL, SYF2, TAB1, TADA3, TAF12, TAF1L, TAF2, TAF4, TAF5L, TAF6, TAF6L, TAF8, TAF9B, TANK, TARDBP, TBK1, TBL1XR1, TBL1Y, TBL3, TBP, TCEA1, TCERG1, TCP1, TERF2, TERF2IP, TFAM, TFDP1, THOC2, THOC3, THOC5, THOC6, THOC7, THRAP3, TIMM17B, TIMM21, TIMM23B, TIMM44, TIMM50, TJP1, TLE1, TLE3, TLN1, TMED1, TMED10, TMED2, TMED3, TMED4, TMED5, TMED7, TMED9, TOMM20, TOMM22, TOMM40, TOMM7, TOMM70, TOP1, TOP2A, TP53BP1, TPR, TRA2B, TRAF2, TRAPPC1, TRAPPC4, TRAPPC5, TRAPPC6B, TRAPPC8, TRIM28, TRIM33, TRIR, TUBA1C, TUBA4A, TUBA8, TUBB2A, TUBB2B, TUBB4B, TUBB6, TXNL4A, U2AF1, U2AF2, UBA52, UBE2R2, UBE3A, UBL5, UBN1, UBQLN1, UBQLN2, UPF1, UPF2, UPF3B, UQCR10, UQCRB, UQCRC1, UQCRC2, UQCRFS1, UQCRH, UQCRQ, USP28, USP7, UTP15, UTP18, UTP4, UTP6, VAMP3, VAMP4, VAMP8, VBP1, VCL, VPS11, VPS16, VPS18, VPS26A, VPS26B, VPS29, VPS33A, VPS33B, VPS35, VPS39, VPS41, WAPL, WASF2, WBP11, WDR12, WDR24, WDR26, WDR3, WDR36, WDR5, WDR59, WDR75, WDR77, WDR82, WIPF1, XAB2, XPO1, XRCC5, XRCC6, XRN1, XRN2, YEATS4, YPEL5, YWHAB, YWHAE, YWHAG, YWHAH, YWHAQ, YWHAZ, YY1, ZEB1, ZEB2, ZMAT2, ZMYM2, ZMYM3, ZNF217, ZNF830, ZNFX1, ZRANB2, ZWINT
